Paper: PMC13771474
Source: Rummagene, which extracts columns of genes from supplementary tables. Genes are given as human symbols even where the study used another organism, and not in the table's order.

Column: IJOG-2026-2293151-s001.txt--id
Genes (82): ABCD3, ABHD5, ACOX1, ADAMTS13, ADAMTSL2, ADCY5, ADIPOQ, AGRN, AKAP5, ALAD, ALG1, AOC3, BRCA1, BRCA2, BRIP1, C5, CALB2, CD36, CDKN2A, CLU, CPT2, CRABP2, CRYAB, CTF1, CTNNB1, CTSD, DAPK1, DDIT3, DMPK, F2RL1, F2RL2, FABP4, FKBP5, GLA, GPX3, GRP, GSTM1, HAMP, IGFBP3, LAMA2, LBR, MIPEP, MMP1, MMP3, NAT1, NAT2, NEBL, NFATC1, NOL3, NOS3, NPR2, OPTN, PALB2, PGF, PKN1, PLIN1, PPARGC1A, PPARGC1B, PTGES, RHOD, RPS6KA1, SERPINE1, SFXN3, SLC12A2, SLC2A3, SPP1, SUCLG2, SYP, TGFA, TGFB2, TIMP1, TKT, TMOD1, TNNI3, TRAP1, TRPA1, TRPV4, TUBB, TUBB2A, UQCRFS1, WNT5A, XDH
